Paper: PMC11711387
Source: Rummagene, which extracts columns of genes from supplementary tables. Genes are given as human symbols even where the study used another organism, and not in the table's order.

Column: 41467_2025_55894_MOESM1_ESM.pdf-0-Atom_name; 41467_2025_55894_MOESM1_ESM.pdf-4-Atom_name
Genes (21): POLR3G, POLR3F, C2, PLAC8, C6, C12orf57, C3, CNOT11, C4A, POLR3E, TBL1XR1, NUCLEOLIN, SUPT20H, BBS9, MIEN1, C5, C9, CD82, CKLF, POLR3H, C7
